Paper: PMC5114682
Gene lists read by software from the paper's tables and supplementary files (Rummagene). Names were converted to human gene symbols, whatever the organism studied; row order is not kept.

Column: srep36742.nxml--Unnamed_0
Caption: for the IT session and the diffusion model for MT, FT and VS sessions. **Table 4**  Experiment 3Group 1S11S12S13S14S15Mean ± SDGroup 2S17S18S19S20S21
Genes (7): RPS13, RPS15, RPS17, RPS18, RPS19, RPS20, RPS21
